Source: Rummagene, which extracts columns of genes from supplementary tables. Genes are given as human symbols even where the study used another organism, and not in the table's order.

Genes (1438): SCN2B FIGNL2 ZNF311 MARCHF5 HJURP GK5 ZNF592 LEO1 SDE2 EEA1 LEMD3 PHKG2 SUPV3L1 DEFA5 ENSA SP1 HSPA1A CSMD3 HARBI1 SREK1 H2BC21 SZT2 UBLCP1 ANAPC10 SLC45A2 DNAJB1 MCM3 FAM13B ACSL1 ZNF25 ZNF445 NSUN3 WASL PPTC7 ZNF641 ADM5 PCDHB4 CEP85L ZNF616 UCK2 CRLF1 ZNF681 BRCC3 FOXN2 ZCCHC4 SLC4A7 NELL1 GRSF1 BAG5 ADAMTS13 GLIS3 TMED10 FKBP1B LCOR TRERF1 DSEL STRADB ZNF623 RNF8 CCDC90B TERF1 CADM2 FUCA2 EIF4A2 TMEM143 BKGD TSLIG3B ABCB1 RTKN RETREG3 KLF7 ISCA1 MIER3 SCAMP1 RETSAT SUPT20H MB21D2 ZFP30 VANGL1 METTL15 CNIH1 IPO7 AARD WDR86 HNRNPH3 MIS18BP1 PRKRA USP15 MZT1 SNAPC1 TBCA SLC25A32 HCN4 LY6E COG5 GSTP1 HPGD NFE2L3 MLLT3 SLC30A6 SPOCK3 MAP10 TMC5 FAM111B DMXL1 LIN7C UBC SYT4 CAMSAP1 PDE10A ZNF564 GKAP1 KLF12 FMR1 COL5A1 EPS15 GALNT16 CAST GCNT2 PLA2G7 RRP15 PDCD6IP MAML1 TRIM36 SLC38A1 GLP1R PKIG COMMD10 SEC23B MIDEAS IRF2 COL1A2 L3MBTL4 ZIM2 TIAL1 CMTM5 RGS5 TMED5 KCNC4 PKIA TCF24 OR1F1 ARMH4 MED8 FEM1B UBR1 OAZ3 POMK LYSMD4 KHSRP EPM2AIP1 SCARA3 SHB FZD5 PROS1 SSH2 SNRPD1 HSPA4 ERAP2 FCHO2 UBE2V2 DMRTA2 SWT1 TOX4 PTP4A2 SH2D4A BCLAF1 PSMA2 TNIK TC2N PWWP2A RPS10-NUDT3 MTCH2 ATM KIDINS220 BRPF3 SLC18A1 NAPB H2AC20 ETV6 SEMA4D EED OSR1 PPP1CB TMCC3 AXIN2 SEC14L2 PRCD RPL27A HOXB13 NBEAL1 PABPC5 SACK1C STK16 CA13 SAMD9 KBTBD2 MICALL2 OPCML CTDSPL2 NT5C2 RNF19A SERPINA1 PRAC1 CHDH FNBP1 STEAP4 ELOF1 ESCO2 SCAF1 SRXN1 STUB1 TET3 HTR2C UBA5 PIEZO2 TSPAN5 ALG3 SYT16 FBXO22 TSSK6 CDCA8 PTGFR SKA3 ADIPOR2 PGF CALHM5 MOAP1 PPM1L KIF3A MECOM LARS1 XYLT1 ODF2L MED28 CACNA1I ZMAT3 SSH3 BCAT1 RPS6KB1 TBC1D24 U2SURP GNL3L RAD51 NUDT1 KLF9 IPO9 NCMAP STARD3NL DELE1 TTLL7 GFPT1 PFKFB1 NOTCH2 CALCRL RNF111 ZNF91 SOX5 KTN1 ZNF28 ZNF573 TTC6 ACTN1 CCDC68 PLAT SEMA6B PPP1CA GPR180 SLC25A3 RBP1 RFFL MARCHF1 FAS TOM1L1 STAG2 PWWP3B CXADR RRAGC INSIG1 TMEM101 SERPINH1 COL25A1 IKZF4 TUT4 ELAVL3 ZNF821 ST8SIA1 GPR37 MRRF IRF2BP1 ACTG2 PSMB9 FOXK2 KCNS3 SNX10 SLAIN1 ZMPSTE24 FMNL3 PC ADAM10 PRRG4 MTPAP SOX9 RTN1 NPR3 OIP5 HIRIP3 NIPA2 SEC22A ADCYAP1 CAB39L ST8SIA6 ATG4C CKAP4 PPP1R15B FBXO10 MFAP4 LMTK2 IQUB CNTLN CLDN12 DNAJB9 TAX1BP1 VAPA TTC33 DHX40 CSPP1 SCG3 FBXL20 FAAP24 TMTC3 COL14A1 LRRN1 KRTAP29-1 PCNP APOB PLD1 FREM2 GABRE ZNF224 SMIM26 CASP2 ZZZ3 KIT TRAF2 SLC11A2 MTMR4 CLEC4E CRB1 REEP5 AKAP11 CBFB DDX28 GTF2A1 SETD5 CRACD H2AJ SGK1 PNISR UBA52 PEX7 CSDE1 RSAD1 STX6 TMEM53 CEP290 DIS3 WDR18 LMAN2 MAP3K20 SP3 BRK1 LCLAT1 PSMD6 SLC22A3 GPC3 GRAMD1A SEPHS1 FAM184B FSIP1 CPOX RIPPLY2 CLINT1 BEND6 PSIP1 ARFGEF1 ISOC1 AEN RHBDF1 DYNLT3 CLEC5A INTS14 DHRS7B ARHGEF12 TAF6L CNTN6 DKC1 AGTRAP HOXD3 PEX5L COX6A1 DZIP1 C8orf88 ZNF253 FKBP10 FOXO1 DUSP2 ACVR2B GLRX3 C16orf86 ARHGEF10 CAMKK2 POMGNT2 SNRPD3 PAWR GNG10 HRK COL9A1 HLX PKM RNASEH2C ITPR2 MSMO1 CAVIN4 CCDC149 PRRT2 ABI1 RFTN2 MIS12 AOPEP MAP3K21 DNAJC19 ANKLE1 MTF2 PLCE1 GTPBP1 PCCB PTP4A1 HHIP TLR4 PCSK9 ITM2B NONO ZNF529 PRMT3 RGS22 JADE1 HACD4 STX17 RIT2 G3BP1 PPP1R15A CENPF ATP5IF1 RAB12 NDUFS1 STAU2 AQP3 DPM1 CARF PLA2G4B TBX15 RASSF4 ADGRL3 NOC3L TXLNG GAB1 TNFAIP8 TMX4 PRR15 RANBP1 MRPL34 NIPSNAP3B PPCDC PEX1 C1orf122 RBM43 WIPF2 CCDC85B TMEM203 MYH9 GSTZ1 LRRC8E MDM2 HMGCLL1 FRS2 NDUFA6 PEX26 ANKRD39 UVRAG PARD6B TRPC3 CHMP7 MMUT ERI3 PXMP2 RNF20 PARM1 NMUR2 RUBCN ARB2A ATXN1 ATP10A TOPBP1 GTF2H3 ARPC5L CNGA3 PAPOLA BCO2 IGF2BP2 CTH POU3F2 PRTFDC1 GABRA2 LRRC74B TRMT5 FKBP5 RTKN2 GAS2L3 EFNB2 SUZ12 LRRC4 ISCA2 ADGRG6 LPAR1 RABEP2 HIP1R EIF4G2 DARS1 MMS22L LRRC61 ISL2 ERVMER34-1 MGAT2 QTMAN PNO1 AGT SMAD3 CFAP97 VIM VSIG4 OTOGL CFAP418 DNAAF2 NALF1 ABHD13 KRR1 HDAC2 GPAT3 DPEP2 TMBIM4 CHN1 RNF114 FNDC11 FARSB PLCXD3 PCDHAC2 VTN ABHD14B AKAIN1 ADAMTS12 HNRNPD PCDHB7 CRYZ MUC6 SVIL ARID1A FEM1C C1R RREB1 RPS3 TNRC6B SORCS3 CCDC57 RAMAC GLOD4 ZWINT CACNG1 ZSCAN21 ZFAND6 TREM2 SLC37A2 NUDT16 SERPINA6 IMPA2 NDUFV2 TMEM185B GRIN2B ENTR1 MRE11 FBLN7 FGF18 PGLYRP4 PCDHB11 WTIP ADAMTS5 ZNF132 EPC2 TMEM154 IFT38 POLQ TSSK4 ACTR3 ZBTB34 ZC4H2 CBLC KRT80 ST6GALNAC3 B3GALNT1 C11orf24 CCDC181 ZDHHC21 TENM1 IVNS1ABP CCSER1 CYTIP AXIN1 MMP3 BACH2 DUSP7 NHP2 LRP1B ANP32A OGFRL1 DDX49 STON1 CMC4 TFAP2A TSPAN14 NFE2L2 ZNF830 ANO2 MED13 NDRG3 CPPED1 KIF5C AK9 ELK3 PTDSS1 SPATA2L MAGI3 PTK6 UBAP1 DCP2 MOCS1 EPHA5 DMRT1 ZNF574 SCYL1 GLIPR1 USO1 UBE2J2 ZSCAN26 TRPC1 ZNF490 POLR1H COQ10B KANK1 ZNF680 IRS1 SIGMAR1 DHX15 SNRPE FLRT3 LMBRD2 FSD1L ADCY9 RAB30 DERL1 RAD1 ATAD2B CAPN5 CNTN1 FSAF1 DNMT3A MEST MITF NME5 COMMD1 AKAP19 RABEP1 METTL3 NEDD1 KBTBD4 PRRC1 TRIM6 KALRN CD46 FAM184A PTGS2 RNF213 NUS1 HAPSTR1 GOLIM4 ZNF516 SCN1A ZNF561 LBR GOLGA7B MTMR6 PSMC5 TDP2 SAC3D1 SPRYD4 PHYHIPL ELAPOR2 CCNH NCSTN UBE2K IL1RAP RBM15 GINS4 FOXG1 HACD1 TMEM270 SUSD6 SMIM14 CARD6 OCIAD1 CDC42BPA UBE2Q2 ANP32E CCDC88B MCF2L2 NEK1 PLS3 ZNF827 DAB2IP PFKP ZNF404 TSLIG1 SH3PXD2A TRMT2B RANGAP1 RBM12 VSIG10L MAPK14 TRAK1 ESR1 ACP1 EIF3J ZNF432 PRKACA PKP2 SS18 GNL3 RAB2A P4HA3 TFAM FLNA GNAI1 DLAT DRC8 MED10 RBM24 URI1 PGAP4 RGN OAZ1 DUSP11 H2BC15 EXOSC1 PAH SNRNP48 METTL14 DMAC2L OSGEPL1 SAMD8 TBC1D12 SACK1G ZNF254 OCRL THUMPD1 DNAJB14 EIF3A AGK SLC6A15 AAK1 PDPR NODAL C17orf58 MYL6B KBTBD7 PFDN4 CCDC171 SLC7A6OS BMPR2 DTWD2 ROMO1 GABRG2 FZD8 INTS7 NTAQ1 FRRS1L SCG2 ANO7 CREB5 EVI2B HNRNPLL UBQLN1 GEMIN8 FANCC PCLAF NOLC1 GNA13 ZNF277 SLC41A3 IFIT3 RRAS NMNAT1 PIP SPCS2 RCAN3 ZC3H6 CASP9 ADAMTS19 SGMS2 PTPN3 PDYN ADCY4 JRKL C1QC SMARCD1 EPOR CX3CL1 GPC6 IRAK1BP1 CD52 EEF1B2 SPOPL IL1R1 PRR12 WAC FBXO28 EFHB DBNL YWHAG MCL1 ERVV-1 E2F8 SMCHD1 UCHL5 MRPL33 PDLIM7 UBE2G1 PDK1 HOXD11 RFX4 NSUN4 SLC26A7 FRA10AC1 DUSP22 ZC3HAV1 SPATA17 PICALM MAPK8IP2 CPQ MYH15 ATF7IP SCD5 BCAP29 NCBP1 N4BP2 EPSTI1 SMUG1 COL26A1 FHIT AKIRIN1 DPAGT1 HTRA1 OBSL1 C1orf50 PRR13 DCLRE1B SLC25A15 SIRAL2 AZGP1 FAIM2 ANKRD50 VEGFC ANTXR1 DCTN6 PRPF8 NDRG1 MRPL19 SIX6 VPS37A OXGR1 CHRM3 PREX2 BBS12 SIRT1 NKD1 ZNF844 NKAP SLC25A26 TMEM245 GINS2 KCNH3 ROR1 TMEM106C TYK2 HTR1B SIRPA SEC31A SLC36A4 USP36 CREBL2 PRR16 KNG1 MYL5 NCAN TMT1A SMAD2 XYLT2 DEPDC1 STK10 C5orf63 BDH2 AGFG1 MEMO1 USP24 KLHL32 SERPINA12 RPS14 ATP2B1 SLC16A3 STAR ZNF501 ST8SIA4 SLC16A7 SMG9 TMEM150C TSC1 CDC50A MLYCD KRTAP17-1 JTB DCAF15 CBX6 HDGFL3 ZBED4 RRAD MYEF2 RAB40A RAF1 DCTD PURA MTUS1 FAM171B RIC8B CAMK2N2 IL11RA MACC1 IGSF9 ME1 ZNF608 BLCAP SPRTN ITGA4 BZW1 SNRK SRPK2 ATP6V0A2 VPS51 PDE1B ASB8 HAT1 ZNF419 ATP2C1 IRX2 MRPL3 ZNF639 TTPAL ELAC1 IL7R CCDC50 UTP3 DCAF10 SLF2 SDSL RPL10A MAMSTR RRP8 PPP1R26 DPH5 DNAJB2 HCFC1R1 MRPS27 TLE1 ZNF320 AKAP6 UGDH MAN1A2 ERO1A CWC22 COL8A1 RELT PTN APC CDK12 STARD10 TMCO1 TBL1XR1 ARL8B SDHAF1 RAB33A RFC3 ZMYM6 USB1 NAA20 IL15 OTULINL SCG5 FUOM ASAP3 LURAP1L SNAP29 LIN7A INTS2 SLC23A2 ARSJ FGF1 TGFA ARHGAP15 COL4A1 NPAS2 FAM47E-STBD1 ACER2 BMPER SOX2 EPN1 HK2 SPTY2D1 SLC17A9 CLCC1 NLGN4Y RPL11 AKT2 POLR3C SHCBP1 TNFSF14 PGAP1 BBS9 FAM204A RMND5B BICD1 RAB3IL1 EIF1B LRRC7 KIF18A CHST9 STK24 CNBP NTRK2 HNRNPA0 COL11A1 UBR2 PIGN PCDHB6 DSP RPS23 TDO2 CD55 ADTRP TBPL1 ZNF221 KAT6A ATF7IP2 LIFR NFYA WDR12 INHBA JKAMP CHD1L C2CD4B CLNS1A ABCB10 YAF2 THAP5 MYT1L AP1S3 SLC25A40 KLHL36 FAIM PAFAH1B1 EIF3E FBXL16 L1TD1 SRSF6 CENPI ZDHHC24 DOCK2 MOB1A NIPBL CUL5 MAIP1 LYPD1 ZNF800 COL8A2 SLC4A10 HSD17B12 RAPH1 GBP4 EEF1AKMT2 PBRM1 ZDHHC20 CACUL1 METRNL SHISA9 ARRDC2 FGF12 PAQR8 TMEM260 COA5 RBM3 EXO5 ARF5 HERPUD1 GRINA NQO2 ZNF75A PLCL1 P2RY11 EYA1 HEXA ALG6 HDHD2 CNMD MYC SYNJ2 TAB3 ID4 CEP78 IARS1 CDCP1 KATNA1 RIMS1 PKN2 VCP SDR42E1 COL9A3 LMLN MTFP1 GTF3C6 PDIA6 HMOX2 NKAPL PIGU ASL CDK16 C2CD2 STARD13 SNED1 RIMBP2 RPL34 LPGAT1 PDCD4 GLO1 XPA ZNF263 MNMIP1 NSMAF TOMM6 CFAP90 POLL METTL4 KCND2 LSM8 TFPI SLC38A2 CENPA TRAF6 PIK3CA POF1B NAA30 ZNF160 CHMP2B FBXL5 SGO2 EXOSC9 HEBP2 MELK EFCAB13 MAP4K4 PDGFRA SNX25 LIPE RAB2B CSNK1A1 DYNLL2 CPNE8 CNOT10 RALYL TRIB1 CWF19L2 NPEPPS ZNF610 SLC35B4 ASCC2 SRBD1 HNMT DCDC2 DENND3 MYOZ1 TSN TPPP PTPN4 ARHGAP4 TP53INP2 GGA2 ZNF732 SELENOK REV3L WDR43 TRPM7 TOMM20 PEX13 ABRAXAS2 SLC38A11 LPIN1 SHOX2 OPN3 NAA25 PRPF18 DNAJC8 EXOC6B THAP1 PTPN21 ROBO3 MYPOP NFKBIA JPH1 SLC35D1 GMPS EP300 PAX6 C12orf56 TMEM33 JUN TMEM167A TEPSIN KLF8 CPEB3 DDHD2 GRHL1 ACAD11 SMARCA5 ZBTB46 TACSTD2 DCUN1D1 LTBP1 ADGRB3 ARF3 TLCD1 AGMAT NAPG TRDMT1 NAF1 MLF1 INCENP ECT2 TSPAN7 UBA2 ZNF486 RETREG2 POLR1C RSL24D1 KNOP1 TUBE1 KLHL20 MTHFD1L CCBE1 ARL5A RWDD2A CLDN1 KRT8 ZNF562 AAGAB EFS POLRMT MDFIC ZNF385D GPR61 HOXA3 F13A1 ENTPD7 ICE2 DNM2 METAP1 ASCL1 DHX36 GMPPB ASCC3 BEND4 SLC60A2 FLRT2 ZRANB1 PTPRF CPLX3 EVC CAV3 COX6C CBX5 SPINDOC C9orf72 TRIM45 SCAF11 DTNA RRM2B MACO1 WIZ ZNF69 ZNF189 IFIT1 MAGOHB SH3KBP1 ANKRD6 NAP1L4 TMEM165 PHKA2 H2AC13 FAAH CHRNA5 UBL3 PIP4P2 STXBP6 UFM1 PSME4 KCNJ5 ARID2 EPB41L1 OPA1 HNRNPF SLC29A3 CRCP SAA2-SAA4 HLA-A SLC38A4 IL36RN STEAP1 CSNK1G3 CFAP300 ADGRL2 PHIP SPCS3 SCLT1 CLDN11 AGTPBP1 CYP4V2 ZNF366 CDK5RAP3 S1PR5 DCBLD2 ZNF831 SLC15A2 LRRC57 GNB1 AKR1C1 ATP23 RPF2 NT5DC3 QKI BRWD3 H2BC11 PRDX3 SNX14 IL17RD YTHDC2 ZNF207 CYP4F3 PHTF2 SRSF1 AFAP1 CNPY4 ITGB8 CTSV SMIM10L1 CLDN7 HEATR1 PYGO1 NOP10 KCNMB3 TET1 SLC12A5 SERPINB9 SCRN2 SURF2 RAD51AP1 ULK1 MGA FXR1 ARMC5 HP1BP3 MAP2K7 RPP40 RAD50 NRXN1 SEC14L1 SIPA1L2 SLC35D4 ALG10 RPS19 ZBTB41 IL7 OSTF1 BLID ZNF577 FBXL3 A1BG RASL10A HCFC1 USP9X PRPF40A H2BC5 CRYBB3 GART MOXD1 ATP5MC3 THAP2 B4GALT6 RBM12B LYVE1 RBIS USH2A YPEL4 MIEF1 SIKE1 TAX1BP3 MSRB3 KLHL9 LUZP1 HELLS DYNLT5 FGF5 PCF11 POMT1 COMMD5
Column: elife-99040-supp1.xlsx-Supplementary_File_1-Ensemble_ID

Genes (1409): NT5C2 PCDHB11 GRHL1 SOX5 ANO2 N4BP2 SLAIN1 NFKBIA KIF3A CX3CL1 SLC4A7 SEPHS1 KCNS3 TMED10 USB1 BEAN1 METTL14 COMMD10 MTUS1 SCARA3 SYNE4 MED13 CENPI ZNF574 PSMA2 OTULINL ZNF277 CDK10 KLHL20 EPB41L1 ELAPOR2 RABEP1 LY6E FAIM2 SERPINA12 TDRKH PRPF8 HNRNPH3 ISOC1 IL1R1 GTPBP1 TMTC3 SLC45A2 ARID2 CWC22 ERAP2 RAB12 HBP1 H2AC20 TAB3 KLHL32 CCNA2 EXOSC1 UBLCP1 ENSA PIP SCN2B ITPR2 ARHGEF12 POLR1H BCLAF1 FSD1L BLID ZNF75A RPS6KB1 MTCP1 UBE2G1 IL1RAP DNAJB2 OGFRL1 KLHL9 RSL24D1 TMEM270 POU3F2 RPS23 HOXD3 ZNF516 ABHD13 TDP2 TDRD6 DUSP2 LMBRD2 COX11 UBQLN1 SBSPON LTBP1 TRAF6 ZNF501 CYP4F3 SIGMAR1 NAALADL1 UBE2Q2 TCF24 FKBP10 PALM2AKAP2 ALG3 MTMR4 TAF6L OCRL CPM COA5 REEP5 JADE1 AK9 H2BC11 ZNF490 SNRK ADA LRRC8E SHCBP1 RASA1 BICD1 SLC7A6OS SAMD9 ZNF592 RLIG1 ZNF608 SIKE1 CHN1 TEPSIN CENPF GPR75 SLC35B4 RARRES2 HLA-A TIAL1 ATP10A DENND3 SLC49A3 FMNL2 RREB1 SH3KBP1 PPP1CB CIBAR1 MTF1 PRAC1 VEGFC LIN7C EYA1 HSPA4 PCDHB7 LEMD3 MMP3 MAGI3 CNTN6 HTR1B DENND2B AAK1 SEMA6B ZNF577 HP1BP3 ST8SIA1 DCAF15 CNGA3 QKI ADGRB3 KIF5C PEAK3 IRF2 PTP4A2 DUSP22 ZNF800 ATXN1 SLC23A2 SLC36A4 CLINT1 DAB2IP LMTK2 FBXL3 PKP2 KANK1 PPTC7 ELOF1 RBM12B XPA FBXL5 AGTPBP1 ZDHHC20 C5orf63 BRPF3 TMEM165 COL1A2 H2BC15 RIT2 LEO1 RPF2 USH2A PFDN4 TP53INP2 DNAJC8 EPHA5 ADAMTS19 VSIG10L G3BP1 SS18 CACUL1 NAF1 CPOX SAMD8 NDRG3 CLDN6 MED10 SCD5 CPEB3 THAP2 ARF5 PRDX3 TRIM6 OPA1 SDSL SLC4A10 BRK1 SNRNP48 CDC50A NIPSNAP3B CFAP90 H3C10 HDLBP ME1 PCDHB6 HEXA RRP15 CD55 ZNF7 RASSF4 ABI2 RBM24 CEP78 NIPBL PYGO1 PWWP3B FNBP1 SETD5 PNISR APOB CSMD3 SCAF11 CASP9 CRYBB3 C12orf56 HAT1 PEX26 AKAP6 RASGRP1 ARB2A SLC38A2 METRNL GOLGA7B LTBP2 SGMS2 CA13 CLDN7 LCOR FOXG1 YPEL4 INSIG1 HNRNPD KLF12 ADM5 GBP4 DPCD TNFSF14 MTERF4 ADCY4 AXIN1 FBXL16 FGF18 DEFA5 SUN2 CCDC88B RPL34 MTHFD1L NELL1 IRS1 SP1 PGF PPP3R1 ZNF821 USP24 FZD8 STK40 PCF11 JTB CPLX3 ARL8B ZNF25 STAR MRPL34 PLCL1 IFIT1 AP1S3 KLF8 PCDHB4 RGS22 CREBL2 PKN2 ADAMTS12 E2F5 ROBO3 EFNB2 PDE6C NDUFV2 HCFC1 MXD3 SLC15A2 PAPOLA OR1F1 HK2 C1orf50 CCSER1 DNAJB9 PCGF2 SOX2 ZBTB46 SNX25 KRT8 RWDD2A JMJD8 LIN7A DPEP2 ZNF207 TDO2 MRRF HYI MSRB3 BCAP29 NDUFS1 AGFG1 IMPA2 AKAIN1 DCUN1D1 GPSM2 COL9A3 STX6 TREM2 CLEC5A MGA DCDC2 NAPG SERPINB9 MELK TOP6BL AAGAB ZNF117 CHD8 TSN ZZZ3 METTL15 SACK1C NEFL C2CD2 EXO5 PHKG2 TMED8 POLM MECOM MED8 MICALL2 ZNF709 EED COL4A1 GAB1 HLX PREX2 SMG9 MB21D2 OTOGL VAPA XYLT1 CDK12 NODAL MAPK14 MAP4K4 LURAP1L KCNC4 USP36 ROR1 FCGBP PDE10A TRMT2B MED28 PARM1 METTL4 ANP32A C1R IRF2BP1 MLLT3 GGA2 TRERF1 CDCA8 COL9A1 TSPAN7 NUS1 CBX6 CHRM3 SUSD6 BCAT1 LPGAT1 MACO1 SRBD1 PTN NUDT16 FAM111B RPL23A HAPSTR1 UBA2 PTDSS1 AGTRAP EEA1 GTF2H3 GABRE AEN P4HA3 TTC6 PRR15 NPEPL1 MMUT RPP40 DSP DMAP1 STK16 KIF24 NLRP9 CRTAC1 HNRNPF CMTM5 TLE1 USO1 TBL1XR1 SYNE1 CTSV SERPINA1 DCTD CRNKL1 NEK1 RFTN2 COL25A1 H4C12 SHOX2 C9orf72 ANP32E RGS5 DNAJC16 SAA4 MAP3K20 RFFL ELAC1 NDUFA13 BCO2 TPPP VPS37B WIPF2 NAP1L4 SERPINH1 SCG2 OPCML SPTBN5 PLCE1 GRIN3A PTPN21 NUB1 ARPC5L MRE11 RBBP7 CCDC50 TNRC6B SNAP29 OBSL1 ZMPSTE24 ZNF680 GRSF1 PCNP ELP4 C16orf86 KLF9 ATP5IF1 SMARCD1 ZNF221 DPH5 HRK FXR1 THAP1 DMAC2L ZNF641 RGN SPINDOC VPS13B TMEM154 CCDC171 NOTCH2 ZBTB34 SCG3 ASB8 GAS2L3 DNAJB14 TBC1D12 HPGD KATNA1 ANKRD50 ATAD2B KCNH3 GALNT16 TTC33 RIC8B SOD3 GABRA2 DCLRE1B CCDC57 SRXN1 COL11A1 SMIM14 ZNF486 STON1 HOMER3 TMED1 TM6SF1 DTWD2 PIERCE1 MZT1 FAAP24 ANAPC10 PWWP2A FAM204A IL17RD RAMAC ETV6 GNL3L KRT80 CHADL COQ10B CNPY4 SLC35D4 ADCYAP1 TUT4 TRPM7 RBP1 ZCCHC4 NFYA GRINA KAT5 MRPL19 CUL5 UCHL5 SUPV3L1 RAB30 DRC8 AKAP8L FGF5 TRAF2 LIFR STAU2 ZC4H2 SURF4 SNX8 PSMC5 ITGB3BP AGT STARD10 A1BG PHF1 CRB1 INTS7 SERPINA6 CDK16 PHYHIPL SMAD3 SWT1 YTHDC2 PLD1 VSIG4 NCMAP ACP1 COL8A1 PFKFB1 MTMR6 DDX28 NSUN3 MIER3 SIRT1 SLC6A15 PIEZO2 PDIA6 MOCS1 ZC3HAV1 NRG4 PICALM CAB39L SNX14 IPO7 SHISA9 CASP2 SLC9B2 ITM2B ST3GAL6 FSIP1 PEX5L SPATA17 ASTE1 SEC14L1 RNF8 KHSRP SLF2 FARSB FOXO1 H4C4 RTN1 LRRC46 DHX40 DCTN6 NAGS EIF4G2 BMPER MARCHF1 ZNF562 MCF2L2 GTF2A1 CSNK1G3 SDE2 AQP11 ERO1A SLC29A3 EP300 UQCC5 TCEA3 RNF213 RMND5B CACNA1I PRCD JPH1 SLC18A1 VPS51 SNRNP25 FAM177A1 SLC25A32 DNAJB1 ARL5A RNF114 EPS15 FUCA2 NSUN4 BEND4 BRWD3 SLC26A7 SYNJ2 DUSP11 MAPK8IP2 WTIP PGAP1 RBM43 NEDD1 ZWINT AKR1C1 ZNF529 GART NONO LRP1B PLAT SORCS3 MRPL27 KCND2 NCOA5 RETREG3 BAG5 ARID1A USP9X GLOD4 SECISBP2 VIM H2AJ SLC25A18 USP15 ICE2 NCSTN RPS3 FREM2 CD46 NQO2 MIEF1 HSPA1A TBX15 GLIPR1 TBCA SMAD2 PDCD6IP GLT8D1 DSEL KBTBD7 MROH2A CHST9 LCLAT1 NRXN1 H2AX NKAPL LYVE1 WDR43 DYNLT5 MEST CAVIN4 ZDHHC21 TCFL5 KAT6A TET3 PDGFRA JUN ANTXR1 COL26A1 UBR1 PHIP ENTPD7 MCL1 HDAC2 CARF KTN1 MTMR7 MAP10 CHRNA3 PDE1B EGLN1 RASL10A KALRN MUC6 PROS1 PDPR TRPC1 CYP4V2 IPO9 FHIT HARBI1 CCDC158 NAA25 IL15 CFAP300 TGFA NMUR2 P2RY11 AKT2 RETSAT E2F8 TMEM33 WDR54 FUT2 CHMP2B C11orf24 DARS1 TNIK PITRM1 TSLIG1 PPCDC SACK1G OSR1 CDCP1 SLC25A40 CRACD POMGNT2 PKD2L2 MDFIC HTRA1 IRX2 FAM171B EVC NKAP USP49 GKAP1 ATF7IP2 PIP4P2 MOXD1 S1PR5 ZNF445 SCG5 GTF3C6 SLC16A7 BBS12 KLHL36 ARHGAP15 HOXB13 NALF1 CBX5 MYPOP RPL10A SLC11A2 TBPL1 RETREG2 ZNF616 SDCBP LYSMD4 STX17 SGK1 CALHM5 GLP1R PTK6 TRIM36 TC2N NSD3 PTGFR RAD9A REV3L CTDSPL2 SGO2 ABCB10 ST8SIA4 GPR39 SMCHD1 BLCAP FEM1C IL36RN TNFAIP8 LRRC57 CBFB PCDHA9 SSH3 TMEM150C RIMS1 TTLL7 SDR42E1 TMEM167A KRTAP29-1 PLCXD3 URI1 TYK2 IL7R ZMAT3 STAG1 ZNF3 CTH OIP5 COMMD1 TMCO1 PEX1 EXOSC8 PRMT3 PLS3 DNAAF2 ZNF224 SP3 CMC4 L1TD1 NDUFA6 FAIM MTFP1 NOP10 DHX15 CSGALNACT1 ATP2B1 PTGS2 STK10 RUBCN SUZ12 CREB5 ZNF511 HACD1 RFX4 HNRNPA3 CARD6 ARSJ GPR61 NAPB ZNF732 ELOVL1 RSAD1 NLGN4Y PABPC5 IGSF9 IL7 CLDN11 ZNF827 TMC5 SRSF1 FNDC11 ZFAND6 NFE2L3 ZNF419 RIMBP2 INCENP PARD6B ST8SIA6 FBLN7 CEP85L CD79A LRRC7 UFM1 ELP5 DHX36 ZNF561 SVIL RCAN3 MOB1A MAN1A2 ACAD11 NPAS2 ZSCAN26 PDLIM7 CPPED1 TRIB1 SPOCK3 PRRT2 DMRTA2 TACSTD2 MAPK7 FKBP1B ST6GALNAC3 TRDMT1 HIRIP3 LPAR1 EFCAB13 DUSP7 CCDC175 RTKN2 FANCC FGF1 OXGR1 ASCC2 AARD TMX4 KNG1 CAPN5 HERPUD1 MYH15 SNRPD1 CD52 ISCA1 H2BC21 ZNF880 NDRG1 MIDEAS DHRS7B PGAP4 PPP1R15A ZNF253 LMLN ALG10 RAB2A AGK FRS2 FOXN2 CACNG1 GRIN3B APC LRRC4 RAD51 ARFGEF1 TAS2R14 CLDN10 CNMD DEPDC1 GMPS POF1B STARD3NL NECAB1 OCIAD1 ACVR2B UTP3 FRMD4A INHBA MACC1 NBEAL1 ISL2 SNRPE PDCD4 EPM2AIP1 SPCS3 GNA13 ERVMER34-1 ESCO2 ROMO1 DNAJC19 ACTR8 TBC1D24 VPS35L GNG10 POLRMT CAMK2N2 C17orf58 PRKACA PDK1 MAML1 ISY1 CKAP4 ASCC3 MIS18BP1 TUBE1 DLAT TSPAN14 FEM1B CSDE1 SREK1 VANGL1 CENPA ACTR3 ANKAR TSPAN5 FBXL20 RBKS KLF7 CFAP97 NHP2 EPC2 IL11RA KLHL23 KDM1A RFC3 SPATA31G1 DKC1 CLEC4E DYNLT3 MYEF2 RBM15 MYL6B COL14A1 SCYL1 BEND6 FLNA FMR1 PKM KRTAP17-1 HMGCLL1 GPR180 ERAP1 HOXD10 CAMKK2 PRKRA INTS2 COL5A1 TOPBP1 WNK2 NCAN NUDT3 ADTRP ELK3 RAF1 RBM3 GFPT1 ZNF404 RALYL NMNAT1 RAB33A HTR2C STEAP4 ABRAXAS2 SLC35D1 BMPR2 FLRT2 SEC31A ARRDC2 SSH2 TMED5 NPHP3 IGF2BP2 NPR3 TMEM143 EEF1B2 SLC30A6 TMT1A TMBIM4 MRPS27 TTPAL MLF1 RBM12 PCBP2 DCAF10 CLDN12 UBE2V2 UCK2 MITF PTPRF KIF18A MCRIP2 BBS1 UGDH PCLAF HDGFL3 IRAK1BP1 GOLIM4 U2SURP HCN4 PURA ZNF468 THAP5 SLC22A3 VTN CAV3 SMARCA5 IQUB RELT KBTBD4 STRADB LGALS8 TENM1 SNAPC1 YWHAG NIPA2 PAQR8 GPR37 PSMB9 MSMO1 PCDH12 AKIRIN1 CALCRL BTG3 UBR2 C2CD4B TSSK4 RIPPLY2 SIPA1L2 IKZF4 CBLC SMUG1 DCP2 RRAD GPC6 METAP1 ADGRL2 SIX6 LBR SLC25A3 SIRPA MCM3 FRRS1L GALNT13 ZNF385D B4GALT6 HHIP POMT1 SLC25A15 PXMP2 PIK3CA IFT38 MTCH2 COX6A1 EVI2B GLS2 GMPPB KIT CSNK1A1 TMEM260 ATM PAFAH1B1 SPCS2 PDYN SCN1A LARS1 RRAGC ACTG2 SKA3 THUMPD1 ADIPOR2 FAM168A ABI1 SLC38A11 HMOX2 TRMT5 DYNLL2 RAD1 ADGRG6 EIF1B MYOZ1 NANOS1 MARCKS NTRK2 ANKRD39 MYH9 FLRT3 IARS1 MAP3K21 FCHO2 ZNF263 NLRC4 BACH2 MEMO1 RPS14 MGAT2 RNF111 EFHB ACTN1 PRR16 F13A1 ARHGAP4 JAZF1 MARCHF5 SNAPC3 SLC17A9 ANKLE1 BBS9 SLC38A1 ZNF844 RAD51AP1 SNRPD3 STK24 PRPF40B ABCB1 OPN3 TRPC3 NPEPPS BORA CNTLN EXOC6B CAMSAP1 SPG11 RAB3IL1 ARMC5 SCAMP1 PTPN4 STXBP6 LIPE GLRX3 RRAS CRLF1 GINS2 ATP2A1 RNF19A CYTIP TSC1 LRRN1 TFAP2A IFIT3 FKBP5 DMRT1 HNMT STEAP1 STAG2 ZNF189 CCDC68 ZNF432 CTNNAL1 LRIG1 MTF2 ADAMTS13 RANBP1 PKIA PIGN ATG4C CSNK1D SLC38A4 AXIN2 ABHD14B GEMIN8 FGF12 CDC42BPA FSAF1 ITGB8 SLC37A2 HACD4 ELAVL3 CCBE1 XPO5 FBXO28 CNTN1 SCN8A ZNF311 ID4 TMEM35B OSTF1 SLC41A3 ZNF831 CADM2 ATP6V0A2 ZRANB1 SMIM26 MOAP1 PGLYRP4 UBA52 GPC3 STAB2 CLDN1 SPOPL FOSL1 ZNF254 SOX9 SH3PXD2A FKBP11 ATP23 ATP5MC3 CPNE8 CDK5RAP3 ASL CRYZ AQP3 ZFP30 DTNA SYT4 WAC NAA38 LYRM2 MIS12 ZNF69 CHD1L STARD13 CHMP7 NUDT17 TOX4 HEBP2 CPQ EPSTI1 BKGD PRRG4 GRIN2B DOCK2 GABRG2 POLQ ZNF623 IRF3 UBC INTS14 ZNF366 TFAM MMS22L HOXA3 GLIS3 KCNJ5 DPM1 GCNT2 TET1 TMEM203 PLBD1 C1QC GNB1 CTNS MDP1 UVRAG TMEM53 WDR12 ZNF28 NME5 ACSL1 KATNAL2 ADGRL3 MAP2K7 MYT1L FAS TADA2A L3MBTL4 COL8A2 PTPN3 EPOR SPTY2D1 DERL1 TFPI ODF2L CERKL EIF4A2 GNAI1 CNOT10 NOLC1 MAP1LC3A ECT2 SNX10 PHTF2 NAA30 ZC3H6 ZNF830 ZBTB41 PAH TMEM106C FAAH FHIP2B ARHGEF10 GLO1 PTP4A1 UBE2K SIRAL2 QTMAN RPL11 ZNF91 PRRC1 DMXL1 SLC22A17 ADAMTS5 KMT2E CFAP418 FAM184A ERVV-1 EIF3E RRP8 TOMM20 ULK1 ZNF681 TRAK1 ZNF160 PAWR CCDC181 CHDH ENTR1 AVL9 PRTFDC1 LPIN1 CCDC90B YAF2 AKAP19 FOXK2 PEX13 JRKL ASCL1 TMCC3 MRPL3 AKAP11 RRM2B ZBED4 MYC GRAMD1A PPM1L ZNF639 AZGP1 WASL TTF2 GSTP1 UBL3 TLR4 ADCY9 PEX7 CCNYL1
Column: elife-99040-supp1.xlsx-Supplementary_File_1-Gene_Symbol

Paper: PMC11634062
